Paper: PMC5905159
Gene lists read by software from the paper's tables and supplementary files (Rummagene). Names were converted to human gene symbols, whatever the organism studied; row order is not kept.

Column: 11689_2018_Article_9233.nxml--Ensemble_ID
Caption: particular brain region in the pathophysiology of SCZ [30]. In the DLPFC, SHANK2 and miR-**1**  Experimentally validated miR-137 target genes (summarized in Additional file 1: Table S4) with a significant expression difference in the DLPFC (dorsolateral prefrontal cortex) between SCZ and control individuals. The log2-fold change and P values were taken from the analysis published by the CommonMind Consortium (summarized in Additional file 1: Table S5). The log2-fold change was calculated by adding 1 to the respective values. The Benjamini-Hochberg method was used to correct for multiple testing with a false discovery rate of 10%. SCZ schizophrenia, ASD autism spectrum disorders, BD bipolar disorder, ID intellectual disabilityENSG00000069667ENSG00000168993ENSG00000196628ENSG00000096717ENSG00000173153ENSG00000105810ENSG00000101966ENSG00000170396ENSG00000105976ENSG00000159692ENSG00000155511ENSG00000118922ENSG00000135097ENSG00000117139ENSG00000163291ENSG00000204977
Genes (16): CDK6, CPLX1, CTBP1, ESRRA, GRIA1, KDM5B, KLF12, MET, MSI1, PAQR3, RORA, SIRT1, TCF4, TRIM13, XIAP, ZNF804A
